Paper: PMC6341800
Gene lists read by software from the paper's tables and supplementary files (Rummagene). Names were converted to human gene symbols, whatever the organism studied; row order is not kept.

Column: ol-17-02-1812.nxml--Selected_genes
Caption: GUSB, RPLP0, and TFRC were also included in the Biomark assay. As indicated in **Table III**  Genetic comparison between Oncotype DX and Biomark assayCDK1CDC6CDCA3NCAPG2LMNB2CENPNPTTG1CCNE2SQLELRRC48KIF15PDSS1PRC1CIRBPCDKN3DNMT3BBUB1EZH2CCNA2SLC25A12DLGAP5KIF20AKIF11RRM2CX3CR1NCAPHC16orf61GTSE1
Genes (36): AURKA, BCL2, BUB1, CCNA2, CCNE2, CDC6, CDCA3, CDK1, CDKN3, CENPN, CIRBP, CMC2, CX3CR1, DLGAP5, DNMT3B, DRC3, ERBB2, ESR1, EZH2, GSTM1, GTSE1, KIF11, KIF15, KIF20A, LMNB2, MKI67, NCAPG2, NCAPH, PDSS1, PGR, PRC1, PTTG1, RRM2, SCUBE2, SLC25A12, SQLE

Column: ol-17-02-1812.nxml--Oncotype_DX_genes_n_21
Genes (8): BAG1, BIRC5, CCNB1, CD68, CTSV, GRB7, MMP11, MYBL2

Column: ol-17-02-1812.nxml--Common_genes_n_13
Genes (13): ACTB, AURKA, BCL2, ERBB2, ESR1, GAPDH, GSTM1, GUSB, MKI67, PGR, RPLP0, SCUBE2, TFRC

Column: ol-17-02-1812.nxml--Biomark_assay_genes_n_41
Genes (28): BUB1, CCNA2, CCNE2, CDC6, CDCA3, CDK1, CDKN3, CENPN, CIRBP, CMC2, CX3CR1, DLGAP5, DNMT3B, DRC3, EZH2, GTSE1, KIF11, KIF15, KIF20A, LMNB2, NCAPG2, NCAPH, PDSS1, PRC1, PTTG1, RRM2, SLC25A12, SQLE
